Paper: PMC7897682 (part 2 of 2)
Gene lists read by software from the paper's tables and supplementary files (Rummagene). Names were converted to human gene symbols, whatever the organism studied; row order is not kept.

Column: Table_1.xlsx-Aliases-Unnamed_5
Caption: loading across all channels. For all TMT experiments, normalized S:N values are presented in **Table S1**  Click here for additional data file
Genes (818): A2M ABCC4 ACACA ACADVL ACE ACKR4 ACSL1 ACTC1 ACVR1 ADAM15 ADAM17 ADAM23 ADAM8 ADGRA2 ADGRE1 ADGRE2 ADGRE3 ADGRG5 ADH5 ADRB2 AFM AGRN AGT AHCY AHNAK AHSA1 AHSG AK2 ALCAM ALOX15 ANO6 ANPEP ANTXR2 ANXA1 ANXA11 ANXA2 ANXA4 ANXA5 ANXA6 ANXA7 AP2A1 AP2B1 AP2M1 AP2S1 APBB1IP APC2 APMAP APOBR APOH APOL1 APPL2 AQP9 ARCN1 ARFGEF1 ARHGAP45 ARHGDIA ARHGDIB ARL8B ARPC1B ARPC5 ARRB2 ATIC ATOX1 ATP11A ATP13A3 ATP1B1 ATP2A2 ATP2B1 ATP2B2 ATP5F1B ATP5F1C ATP5PB ATP5PD ATP5PO ATP6AP1 ATP6V0A1 ATP6V1E1 ATXN10 AXL AZGP1 BCAM BCAP31 BMPR2 BPIFB1 BRD4 BTF3 BTN1A1 BTN2A1 BTN3A1 BTN3A2 BZW1 BZW2 C19orf38 C1RL C3 C3AR1 C5 C5AR1 CAD CADM1 CADM4 CALCRL CAMP CAPG CAPN1 CAPN2 CAPNS1 CASP1 CAVIN1 CAVIN3 CCR1 CCR2 CCR5 CCR7 CCT3 CCT5 CCT6A CCT7 CCT8 CD109 CD151 CD180 CD200R1 CD209 CD22 CD226 CD27 CD274 CD276 CD300A CD300C CD300E CD33 CD36 CD37 CD3D CD3E CD3G CD40 CD47 CD48 CD5 CD53 CD58 CD59 CD63 CD69 CD70 CD74 CD82 CD84 CD86 CD9 CD93 CD99 CD99L2 CDC50A CDCP1 CDH2 CDV3 CEACAM3 CEACAM4 CES2 CFB CFL1 CLDND1 CLEC1B CLEC2B CLEC4A CLEC4D CLEC5A CLIC1 CLU CLYBL CMTM6 CNDP2 CNNM2 CNNM3 CNNM4 COPB1 COPG1 COPS4 CPN1 CPNE3 CPSF6 CR1 CSF1R CSF2RA CST7 CXCR1 CXCR2 CYBB CYRIB CYSLTR1 CYTH1 DCBLD2 DDX3X DDX5 DHX9 DKC1 DLC1 DNASE1L1 DOCK11 DPP4 DPYSL2 DPYSL3 DSC2 DSG2 DSTN DYNC1H1 DYNC1I2 DYSF EEF1B2 EEF1D EEF1G EEF2 EFNB1 EGFR EHD2 EIF2A EIF3A EIF3B EIF3H EIF3L EIF4A2 ELANE ELAVL1 EMD EMP3 ENG ENO1 ENTPD1 EPHA1 EPHA2 EPHA4 EPHA7 EPHB2 EPHB3 EPRS1 ERAP1 ERBIN ERGIC3 ERO1A ERP29 ESYT1 ESYT2 EVI2A EVI2B EVL EZR F11R F13A1 FABP3 FADS6 FAM234A FAN1 FAS FBXL2 FCAR FCER1A FCGR1A FCGRT FCMR FCN1 FCN3 FERMT3 FGFR1 FHL1 FKBP10 FKBP9 FLNA FLNB FLNC FLOT1 FLT3 FLVCR1 FMNL1 FN1 FUS FYB1 GANAB GAPDH GAPDHS GCN1 GDI1 GDI2 GDPD5 GGCT GIMAP5 GLIPR1 GLIPR2 GLRX GLUD1 GNA15 GNAI2 GNAS GNPTAB GOLM2 GPBAR1 GPLD1 GPNMB GPR108 GPR171 GPR183 GPR65 GPR68 GPR84 GRK6 GSTP1 GYPA H1-0 H1-2 H1-3 H1-4 H1-5 H2AC18 H2AZ1 H2BC18 H3C1 HADH HADHB HAVCR2 HBA2 HCAR2 HCAR3 HCST HDGF HGF HINT1 HLA-DPA1 HLA-DPB1 HLA-DQB1 HLA-DRA HLA-E HLA-F HM13 HMGA1 HMGB1 HMGN1 HMGN2 HNRNPA1 HNRNPA2B1 HNRNPA3 HNRNPC HNRNPD HNRNPDL HNRNPH1 HNRNPH3 HNRNPK HNRNPM HNRNPR HSD17B10 HSD17B11 HSD17B12 HSP90AA1 HSP90AB1 HSP90B1 HSPA5 HSPA6 HSPA8 HSPA9 HSPD1 HSPH1 IARS1 ICOS ICOSLG IDH1 IFIT3 IFNAR1 IFNAR2 IFNGR2 IGF2R IGFLR1 IGSF1 IGSF6 IGSF8 IKBIP IL10RB IL17RA IL18R1 IL1RAP IL1RN IL36G IL3RA ILF3 IMP3 IMP4 IMPDH1 IPO5 IPO7 ISG15 ITFG1 ITGA2 ITGA2B ITGA3 ITGA4 ITGA5 ITGAL ITGAM ITGAV ITGAX ITGB1 ITGB2 ITGB3 ITIH1 ITIH4 JAG1 JAK1 JCHAIN KCNA3 KHSRP KIT KLK3 KLRB1 KLRG1 KLRG2 KPNB1 LAIR1 LASP1 LAX1 LCP1 LDHA LGR4 LILRA2 LILRA5 LILRA6 LILRB1 LILRB2 LILRB4 LIMA1 LIME1 LMAN1 LMAN2 LMBRD1 LMNA LMO7 LRG1 LRP1 LRP8 LRPPRC LRRC25 LRRC4B LRRC59 LRRC8C LRRC8D LRRFIP1 LSP1 LST1 LTF LUC7L2 LUM LY6G6F LYN LYPD2 LYPD3 LYZ M6PR MACF1 MACROH2A1 MAGED2 MAL MAN2A1 MAN2A2 MANF MASP1 MCCC1 MCCC2 MCEMP1 MCM7 MDH1 MEGF9 MELTF MERTK MICA MIF MILR1 MMRN1 MPIG6B MPZL1 MRC1 MRC2 MT-CO2 MTHFD1 MUCL1 MYCT1 MYDGF MYO1C MYOF MYORG NAMPT NCAM1 NCAM2 NCCRP1 NCKAP1L NCR3LG1 NECTIN1 NECTIN2 NEGR1 NEO1 NES NHERF1 NIBAN1 NIBAN2 NME2 NONO NOTCH1 NOX4 NPAS1 NPM1 NPTN NRP2 NRROS NUCB1 NUCB2 NUCKS1 OLR1 ORAI1 ORAI3 ORM2 OSBPL11 P2RX1 P2RY13 P2RY2 P3H1 P4HA1 P4HB PA2G4 PABPC1 PACC1 PANX1 PARP1 PDCD1LG2 PDGFRA PDGFRB PDIA4 PDIA6 PDZD2 PEAR1 PFKP PGAM1 PGAP6 PGK1 PGLYRP2 PIEZO1 PKM PLD4 PLEC PLIN3 PLXDC2 PLXNC1 PON1 PPIA PPIB PPP6R3 PRDX1 PRDX2 PRDX3 PRDX6 PRKAR1A PRKCA PRKCB PRKCH PRKCSH PRKDC PROCR PROS1 PRPF40A PSAP PSMA2 PSMA3 PSMA4 PSMA6 PSMB4 PSMC6 PSME1 PSTPIP1 PTAFR PTBP1 PTGER2 PTGIR PTK7 PTPA PTPRC PTPRF PTPRG PTPRJ PTPRO PTTG1IP PVR QSOX1 RAB13 RAB27A RAB35 RAB5C RACK1 RAN RAP1A RBBP4 RCN1 RCSD1 RECK REEP5 RELT RET RGS19 RHOG RIPOR2 RNASET2 RNF149 RNF213 ROBO1 RPL10 RPL10A RPL13 RPL15 RPL32 RPL5 RPL6 RPLP2 RPS17 RPS18 RPS3A RPS4X RPS8 RPSA S100A10 S100A11 S100A16 S100A4 S100A6 S1PR4 SAA4 SBDS SCAMP3 SCARB1 SCARB2 SCRIB SDC2 SELL SELP SEMA4A SEMA4D SEMA6B SEMA7A SEPTIN7 SERBP1 SERINC3 SERPINA1 SERPINA10 SERPINA3 SERPINA4 SERPINB1 SERPINB8 SERPINB9 SERPINE1 SERPINF2 SERPING1 SERPINH1 SETSIP SH3GL1 SIDT2 SIGLEC10 SIGLEC6 SIGLEC7 SIGLECL1 SIRPA SIRPB2 SIT1 SLAMF1 SLAMF6 SLC12A2 SLC12A4 SLC12A6 SLC12A7 SLC12A9 SLC15A4 SLC1A1 SLC1A3 SLC1A4 SLC1A5 SLC20A1 SLC20A2 SLC22A23 SLC22A5 SLC25A3 SLC25A5 SLC25A6 SLC29A1 SLC29A2 SLC2A1 SLC2A3 SLC2A5 SLC30A1 SLC31A1 SLC38A1 SLC38A2 SLC38A5 SLC39A6 SLC39A8 SLC3A2 SLC40A1 SLC43A2 SLC44A1 SLC44A2 SLC4A1 SLC52A2 SLC5A6 SLC7A1 SLC8A3 SLC9A7 SLC9A9 SLCO3A1 SLCO4C1 SMAP1 SMPDL3B SND1 SON SORL1 SPG21 SPINT1 SPN SPTAN1 SPTBN1 SQOR SRRM1 SRSF11 SRSF3 SRSF4 SRSF8 SSR1 SSRP1 ST14 ST3GAL2 ST6GAL1 STAB1 STEAP3 STEAP4 STK10 STOM STT3A STXBP2 SUMO3 SYPL1 TAGLN TAPBP TBC1D10A TBCB TCIRG1 TCP1 TFAM TGFB1 TGFBR1 TGOLN2 THBD THBS1 THRAP3 TIMP1 TLR2 TLR5 TM9SF3 TMC6 TMC8 TMEM123 TMEM132A TMEM51 TMEM63B TMEM94 TMIGD2 TMOD2 TMX1 TNC TNFRSF10A TNFRSF14 TNFRSF18 TNFRSF1B TNFSF14 TNFSF8 TNPO1 TPI1 TPM1 TPM2 TPRA1 TRA TRA2B TRAP1 TREML2 TRPV2 TSPAN14 TSPAN3 TTI1 TUBA1C TUBA4A TUBB TUBB4B TWF2 TXN TXNIP U2AF2 UBA1 UGP2 ULBP2 USP5 VAPA VASN VAV1 VCAN VHLL VSIR VWF WARS1 WASF2 WDFY4 XPO1 XRCC6 YARS1 YBX1 YBX3 ZC3HAV1

Column: Table_1.xlsx-Aliases-Unnamed_6
Caption: loading across all channels. For all TMT experiments, normalized S:N values are presented in **Table S1**  Click here for additional data file
Genes (421): A2M ABCA1 ABCB1 ABCC3 ACACB ACSL1 ACSL3 ADAM17 ADAM28 ADGRE1 ADGRG5 ADGRL2 ADGRL3 ADRB2 AFM AKR1B1 AMBP ANP32B ANPEP ANXA2 ANXA5 ANXA7 AP2A1 AP2B1 AP2S1 APBB1IP APOM APP ARFGEF1 ARHGDIB ARPC2 ARRB2 ATP11A ATP2B4 ATP5F1A ATP5F1B ATP5F1C ATP5PO ATP6AP1 ATP6V0A1 ATP6V1E1 ATP7A ATRN BCAM BCAP31 BPIFB1 BTF3 BTN2A1 BZW2 C1RL C4A C4B C5AR1 CADM1 CADM4 CAMP CAND1 CAVIN1 CCR6 CCR7 CCT3 CCT4 CCT7 CD101 CD180 CD274 CD300A CD300C CD300E CD300LB CD300LF CD36 CD44 CD46 CD48 CD53 CD55 CD59 CD63 CD70 CD82 CD9 CD93 CD99 CDC50A CDH2 CEACAM3 CEMIP2 CFH CHCHD3 CLEC2B CLEC4A CLEC5A CLEC7A CLIC1 CLTC CLU CNDP2 CNPY3 CSE1L CSF1R CSF2RA CSPG5 CSRP1 CXCL16 CYFIP2 CYRIB CYTH1 DBNL DCBLD2 DDOST DDX19B DDX39B DDX3X DGKA DHX9 DNASE1L1 DOCK10 DPP4 DPYSL2 DSC3 DYNC1H1 DYNLL1 EEF1B2 EEF1G EFNB1 EGFR EHD3 EIF1AX EIF3L EIF3M EIF4G1 EIF6 EMD ENPP4 EPHA1 EPHA4 EPHA7 EPHB1 EPHB2 EPHB3 ERAP1 ERP44 EVI2A F11R FABP3 FAM234A FAS FCGR1A FCMR FCN3 FERMT3 FGFR1 FKBP9 FLNA FLNC FLOT2 FLT3 FMNL1 FPR2 FSCN1 FYB1 GDI1 GGCT GIMAP5 GLIPR1 GLIPR2 GLUL GYPC H1-0 H1-2 H1-3 H1-4 H1-5 H2AC18 H2AZ1 H3C1 H4C1 HAVCR2 HCST HDLBP HLA-DPA1 HLA-F HNRNPD HNRNPDL HNRNPH1 HNRNPM HNRNPU HSD17B10 HSD17B11 HSP90AA1 HSP90AB1 HSPA8 HSPA9 HSPB1 ICOSLG IFIT3 IFNAR2 IGF2BP2 IGSF8 IL10RB IL1RAP IL27RA IL36G IL3RA ILF3 IPO5 ISG15 ITGAM ITGAV ITGB1 ITGB2 ITIH4 JAK1 JCHAIN KITLG KLRB1 KNG1 LILRA2 LILRA5 LILRB1 LILRB2 LILRB3 LILRB4 LIMA1 LMBRD1 LMNB1 LMO7 LRRC8C LTB4R LTF LUC7L2 LUC7L3 LUM MACF1 MAFA MARCKS MASP1 MBOAT7 MCM2 MELTF MIF MILR1 MMRN1 MRC1 MRC2 MT-CO2 MT1M MTHFD1 NAMPT NAT2 NECTIN1 NEO1 NHERF1 NIBAN1 NIBAN2 NMB NRP1 NUCKS1 NUMA1 OLR1 ORAI1 OSBPL11 OSR1 P2RY13 P3H1 PABPC1 PABPC4 PACC1 PALLD PALM2AKAP2 PARP1 PCYT1A PDCD1LG2 PDCD6IP PDGFRB PDIA4 PDLIM1 PEBP1 PGAP6 PGK1 PGLYRP2 PHB2 PLAUR PLIN3 PLXNA1 PRDX1 PRDX2 PRKACA PRKCB PRKCH PRKDC PROK2 PRPF40A PSMA1 PSMA3 PSMA4 PTPRA PTTG1IP RAC1 RBM39 RECQL RET RFC1 RHBDF2 RIPOR2 RNF213 RNH1 RPL10 RPL7A RPS3A RPS4X RPSA RSRC1 S100A10 S100A11 S100A16 SARNP SCARF1 SELENOP SELL SELP SEMA4A SEMA4B SEMA4C SEMA4D SERBP1 SERINC1 SERINC3 SERPINA3 SERPINA4 SERPINB1 SERPINE1 SERPINF2 SERPING1 SERPINH1 SH3GL1 SIGLEC12 SIGLEC5 SIGLEC6 SIRPA SIRPB2 SLC11A1 SLC15A4 SLC1A1 SLC1A3 SLC1A4 SLC1A5 SLC20A2 SLC22A4 SLC23A2 SLC25A20 SLC25A3 SLC26A2 SLC29A2 SLC38A5 SLC39A10 SLC39A14 SLC39A6 SLC39A8 SLC40A1 SLC43A1 SLC44A1 SLC4A1 SLC4A2 SLC7A1 SLC8A1 SLC9A1 SLCO3A1 SLCO4A1 SLCO4C1 SLITRK5 SPG21 SPPL2A SPTAN1 SQOR SRSF1 SRSF4 SRSF8 ST14 STEAP4 STING1 STOM STT3A SUMO3 SYNCRIP TAGLN TAOK3 TAPBP TBC1D10A TBCB TCIRG1 TFAM TGFBR1 TGOLN2 THBD THRAP3 TIMP1 TMC6 TMC8 TMEM63A TMIGD2 TMX1 TNFRSF14 TNFRSF18 TNFRSF1B TNFSF14 TNFSF8 TPCN1 TPRA1 TREML2 TRIM28 TSPAN15 TUBB TWF2 U2AF1L4 UBA1 VSIR WARS1 YBX1 YBX3

Column: Table_1.xlsx-Aliases-Unnamed_7
Caption: loading across all channels. For all TMT experiments, normalized S:N values are presented in **Table S1**  Click here for additional data file
Genes (179): ABCC3 ACSL1 ACSL3 ADAM9 ADGRA2 ADGRL2 ADGRL3 ALDH9A1 ANPEP ANXA2 APBB1IP APOM ARHGDIB ATP5F1A ATP5F1B ATP5F1C ATP6AP1 ATP6V0A1 C3AR1 C4B_2 CADM1 CADM4 CAMP CAND1 CCR1 CCRL2 CD101 CD200R1 CD274 CD300C CD44 CD59 CD70 CD82 CD99 CFH CLEC12A CLEC2B CLEC4A CLEC7A CLU CNDP2 CNPY3 CRLF2 CYRIB DDX5 DHRS7 DHX9 DPYSL3 DYNC1H1 DYNLL1 EFNB1 EGFR EHD4 EIF3L EIF3M EIF4G1 ENO1 EPHA1 EPHA4 EPHB3 ERGIC2 ERGIC3 ESYT1 FAS FCGR1A FCGR2A FERMT3 FFAR2 FGFR1 FLNB FMNL1 FPR2 FSCN1 GAPDHS GDF5 GDI1 GIMAP5 GLG1 H2AC18 H3C2 H4C1 HCST HINT1 HM13 HNRNPU HSD17B10 HSD17B11 HSP90AA1 HSP90AB1 HSPA8 ICOSLG IFIT3 IGSF1 IL10RB IL27RA IL36G ILF3 ITFG1 ITGAV ITGB1 ITIH4 LILRA5 LILRB1 LILRB2 LTB4R LY6G6D MASP1 MBOAT7 MECOM MRC1 NECTIN1 NECTIN2 NIBAN1 NRP1 P2RY13 P4HB PABPC1 PDCD1LG2 PDIA3 PDIA6 PDZD2 PGAP6 PKM PPP6R3 PRDX1 PRPF40A PSMA1 PTGFRN RACK1 RANBP9 REEP5 RHBDF2 RIPOR2 RPS4X RYR1 S100A10 SAT1 SAT2 SCARB2 SEMA4D SERINC3 SERPINA3 SERPINB1 SERPINH1 SIGLEC6 SLC11A1 SLC15A4 SLC1A3 SLC23A1 SLC25A24 SLC29A2 SLC38A5 SLC39A8 SLC40A1 SLC43A1 SLC44A1 SLC4A1 SLC4A2 SLC52A2 SLC7A1 SLC7A5 SLCO3A1 SLCO4A1 SLCO4C1 SPG21 SPPL2B ST14 STING1 TALDO1 TMX1 TNFRSF10A TNPO1 TOMM70 TRIB1 TRIM28 UBR4 VPS4B VSIR

Column: Table_1.xlsx-Aliases-Unnamed_8
Caption: loading across all channels. For all TMT experiments, normalized S:N values are presented in **Table S1**  Click here for additional data file
Genes (60): ACSL1 ADGRL2 ANXA2 CADM1 CD274 CD300C CD300E CD300LB CD300LF CD44 CD59 CD82 CLEC4A CLU CNDP2 CNPY3 DHRS7 DYNC1H1 EIF3L ERGIC3 FCGR1A FCGR3A FLG GAPDHS H2AC19 H3C2 H4C2 HCAR2 HM13 HNRNPU IFIT3 IL36G LTB4R LY6G6F MGAT1 MMRN1 MRC1 MRC2 MT-CO2 NIBAN1 P4HB PDCD1LG2 PKM PRPF40A PSMA2 RNF213 SCRIB SERPINH1 SIRPA SLC1A5 SLC23A2 SLC38A1 SLC38A2 SLC40A1 SLCO4A1 SON SRSF1 TAOK3 UBR4 VSIR

Column: Table_1.xlsx-Aliases-Unnamed_9
Caption: loading across all channels. For all TMT experiments, normalized S:N values are presented in **Table S1**  Click here for additional data file
Genes (20): CADM1 CD59 DYNC1H1 EIF3L EPRS1 ERGIC3 FGFR1 H2AC19 H3C2 H4C2 HM13 HSD17B10 LTB4R PPP6R3 PRPF40A RIPOR2 RNF213 SERPINH1 SIRPA SLC23A2

Column: Table_1.xlsx-Aliases-Unnamed_10
Caption: loading across all channels. For all TMT experiments, normalized S:N values are presented in **Table S1**  Click here for additional data file
Genes (8): CD300LB EPRS1 FGFR1 H3C3 H4C2 LTB4R SIRPA SLC4A7

Column: Table_3.xlsx-S3A_-_Monocytes-Gene_Symbol
Caption: investigation of cell surface protein abundance ( Figure 2 , Figure S2A , and **Table S3**)  Click here for additional data file
Genes (584): A1BG ABCA1 ABCC1 ABCC3 ABCC4 ACLY ACTB ACTC1 ACTN1 ACTN4 ADAM10 ADAM15 ADAM17 ADAM8 ADAM9 ADCY7 ADGRE1 ADGRE2 ADGRL3 AFM AGRN AHNAK AHSG AKR1B1 ALCAM ALDH3B1 ALDOA ALOX15 AMBP ANO6 ANPEP ANTXR2 ANXA1 ANXA2 ANXA4 ANXA5 ANXA7 AP2B1 APLP2 APOA2 APOBR APOC3 APOD APOH APOM APP AQP9 ARPC2 ASPRV1 ATP11A ATP13A3 ATP1A1 ATP1B1 ATP1B3 ATP2A2 ATP2B1 ATP2B4 ATP5F1A ATP5F1B ATP5PO ATP6V1E1 ATRN AZGP1 BCAP31 BMPR2 BSG BST1 BST2 BTN2A1 BTN3A1 BTN3A3 C19orf38 C1R C1RL C3AR1 C4B C5AR1 CADM1 CALD1 CALM1 CALR CALU CAP1 CAPN1 CAPNS1 CAPZA1 CAPZA2 CASP1 CAT CCDC124 CCR5 CCR7 CCRL2 CCT3 CD101 CD14 CD151 CD163 CD1C CD1D CD200R1 CD22 CD226 CD244 CD274 CD276 CD300A CD300C CD300E CD300LF CD33 CD34 CD36 CD38 CD40 CD44 CD46 CD47 CD48 CD5 CD53 CD55 CD58 CD59 CD63 CD69 CD74 CD82 CD83 CD84 CD86 CD93 CD99 CDC42 CDC50A CDCP1 CDH2 CDV3 CEACAM4 CES1 CFL1 CLDND1 CLEC12A CLEC4A CLEC4D CLEC5A CLIC1 CLTC CLU CMTM6 CNNM3 CNNM4 CNP COL6A2 COL6A3 COMT COPA CORO1A CP CPD CPM CPNE3 CR1 CRLF2 CSF1R CSF2RA CSK CTSB CTSZ CXCR1 CXCR2 CXCR4 CYBB DAG1 DBNL DMD DMKN DPP4 DPYSL3 ECE1 EEF2 EGFR EHD4 EMB EMILIN2 ENG ENO1 ENO2 ENTPD1 EPHA2 EPHB2 EREG ERP29 ERP44 ESAM ESYT1 EVI2B EZR F11R F13A1 F5 FABP3 FAM234A FAS FASN FCAR FCER1G FCGR1A FCGR2A FCGR2B FCGR3A FFAR2 FGB FGFR1 FGG FGR FLNA FLNB FLNC FLVCR1 FMNL1 FN1 FPR1 FPR2 FZD1 FZD7 G6PD GALNT1 GAPDH GGT1 GLG1 GLIPR1 GNA13 GNA15 GNAI2 GNAI3 GNB2 GNG12 GP1BA GP1BB GP5 GP6 GP9 GPBAR1 GPI GPNMB GPR108 GPR183 GPR68 GPR84 GRB2 GSN GSTP1 GYPC H3C1 H4C1 HBB HCAR3 HCK HDLBP HEBP1 HLA-E HLA-F HNRNPM HNRNPU HP HPX HSD17B10 HSP90AA1 HSP90AB1 HSP90B1 HSPA5 HSPA6 HSPA8 HSPB1 HSPD1 HSPH1 ICAM1 ICAM2 ICAM3 ICOSLG IFNAR1 IFNGR1 IGF1R IGF2R IGSF3 IGSF6 IGSF8 IL13RA1 IL17RA IL1RAP IL27RA IL2RA IL2RG IL3RA IL6R ILK INSR IQGAP1 ISG15 ITGA1 ITGA2 ITGA2B ITGA4 ITGA5 ITGA6 ITGAL ITGAM ITGAV ITGAX ITGB1 ITGB2 ITGB3 ITGB5 ITGB8 JAK1 JAM3 KIT KNG1 LAIR1 LAMP1 LAMP2 LCP1 LDLR LGALS1 LILRA2 LILRA6 LILRB1 LILRB2 LILRB3 LILRB4 LIMA1 LMAN2 LNPEP LRG1 LRP1 LRP6 LRP8 LRRC25 LRRC8C LRRC8D LRRFIP1 LSP1 LTB4R LTBP1 LTF LUM LY75 LYN LYPD3 LYZ M6PR MACF1 MAP4 MCEMP1 MDH1 MDH2 MET MGAT1 MICA MILR1 MME MMP14 MMP15 MMRN1 MPO MSN MXRA7 MYH10 MYH9 MYO1C MYO1G MYOF NAMPT NCAM1 NCSTN NECTIN2 NIBAN1 NIBAN2 NOTCH1 NOTCH2 NPC1 NPTN NRP1 NRP2 NT5E NUCLEOLIN OLR1 ORAI1 OSCAR P2RX1 P2RX4 P2RX7 P2RY2 P4HB PACC1 PALLD PARK7 PCMT1 PDGFRA PDGFRB PDIA3 PDIA4 PDIA6 PDZD2 PECAM1 PHB2 PIEZO1 PILRA PKM PKP1 PLAUR PLEC PLEK PLP2 PLSCR1 PLXNA1 PLXNB2 PLXNC1 PLXND1 PPIA PRDX1 PRDX4 PRDX6 PRKACB PRKCB PRNP PSAP PTAFR PTGFRN PTGIR PTK7 PTPRA PTPRC PTPRE PTPRJ PVR QSOX1 RAB11B RAB13 RAB14 RAB35 RAB5C RAB8B RAC1 RAC2 RCC2 RDX RELT RFTN1 RHBDF2 RHOG RPS3 RPSA S100A10 S100A11 S100A16 S100A4 S100A6 S1PR4 SAMHD1 SCARF1 SELP SELPLG SEMA4A SEMA4B SEMA4C SEMA4D SEMA6B SEPTIN7 SERBP1 SERPINA1 SERPINE1 SERPING1 SFN SIGLEC1 SIGLEC10 SIGLEC14 SIGLEC5 SIGLEC7 SIGLEC9 SIRPA SIRPB1 SIRPB2 SLAMF1 SLAMF6 SLAMF7 SLC11A1 SLC12A4 SLC12A6 SLC12A7 SLC12A9 SLC17A5 SLC1A3 SLC1A5 SLC22A23 SLC22A4 SLC25A3 SLC25A5 SLC2A1 SLC2A3 SLC2A9 SLC30A1 SLC39A8 SLC3A2 SLC43A2 SLC43A3 SLC44A1 SLC44A2 SLC4A2 SLC4A7 SLC52A2 SLC5A3 SLC6A6 SLC6A8 SLC7A11 SLC7A5 SLC7A6 SLC7A7 SLC8A1 SLCO3A1 SLCO4A1 SNAP23 SOD1 SORL1 SPN SPPL2A SPPL2B SRC SSTR2 ST3GAL2 STAB1 STEAP3 STEAP4 STK10 STOM STXBP2 STXBP3 SUSD1 TF TFRC TGFBR3 TGM2 TGOLN2 THBD THBS1 TIMP3 TLN1 TLR2 TLR4 TLR5 TLR6 TMC8 TMEM123 TMEM179B TMEM63B TNFRSF14 TNFRSF18 TNFRSF1B TPCN1 TPI1 TPT1 TREM1 TRPV2 TSPAN14 TSPAN3 TSPAN31 TTYH3 TUBA4A TUBB4B UBC VAPA VCAN VCL VIM VLDLR VNN1 VSIR VWF WDR1 XRCC5 YARS1 YWHAZ ZDHHC20

Column: Table_3.xlsx-S3B_-_CD4_T_cells-Gene_Symbol
Caption: investigation of cell surface protein abundance ( Figure 2 , Figure S2A , and **Table S3**)  Click here for additional data file
Genes (458): A1BG A2M ABCB1 ABCC1 ABCC3 ACE ACTB ACTC1 ACTN1 ACTN4 ADAM10 ADAM17 AFM AGT AHNAK AHSG ALCAM ALDOA AMBP ANO6 ANPEP ANTXR2 ANXA1 ANXA2 ANXA5 AP2A1 AP2B1 AP2M1 AP2S1 APCS APOA1 APOA2 APOA4 APOB APOC2 APOC3 APOD APOE APOF APOH APOL1 APOM ARHGEF1 ARRB2 ASPRV1 ATP1A1 ATP1B1 ATP1B3 ATP2A2 ATP2A3 ATP2B1 ATP2B4 ATP5F1A AZGP1 B2M BCAM BPIFB1 BSG BST2 BTN3A1 BTN3A2 BTN3A3 C16orf54 C1R C1RL C1S C1orf162 C3 C4A C4B C4BPA C4BPB C5 C6 C8B C9 CALD1 CALM1 CALR CALU CAMP CAP1 CAPN1 CAPN2 CAT CAV1 CBR3 CCR7 CCT3 CD101 CD14 CD2 CD200R1 CD226 CD27 CD28 CD300A CD37 CD38 CD3D CD3E CD3G CD4 CD44 CD46 CD47 CD48 CD5 CD53 CD55 CD58 CD59 CD6 CD7 CD84 CD9 CD96 CD99 CDC42 CDC50A CETP CFB CFH CFL1 CKAP4 CLIC1 CLIC4 CLTC CLU CMTM6 CNNM3 CNP COL1A1 COL1A2 COL6A1 COL6A2 COL6A3 COPA CORO1A CP CPN2 CPNE1 CPNE3 CRTAP CSK CTSB CXCR4 CYTH1 DEF6 DGKA DMKN DPP4 DSC2 DYNLL1 ECE1 EEF2 EFNB1 ELANE ELMO1 EMB ENO1 ENO2 ENTPD1 EPB41 EPHA1 EPHA4 EPHB6 ERBIN ESYT1 ESYT2 EVI2A EVI2B EZR F10 F11R F12 F2 F5 F9 FAM234A FAS FBLN1 FCMR FCN3 FETUB FGFR1 FHL1 FLNA FLNB FLNC FLOT2 FMNL1 FN1 FYB1 FYN GAPDH GGT1 GLG1 GNA13 GNAI2 GNAI3 GNB2 GPA33 GPLD1 GPNMB GPR171 GPR183 GPR65 GPR68 GRB2 GSN GSTP1 GYPC H3C1 H4C1 HBA1 HBB HDGF HINT1 HLA-E HLA-F HM13 HMGB1 HNRNPM HNRNPU HP HPR HPX HRG HSP90AA1 HSP90AB1 HSP90B1 HSPA5 HSPA6 HSPA8 HSPB1 HSPD1 ICAM1 ICAM2 ICAM3 ICOS IGFLR1 IGLL5 IGSF8 IL16 IL17RA IL18R1 IL1RAP IL1RN IL27RA IL2RG IL36G IL6R IL6ST IL7R INSR IQGAP1 ISG15 ITGA1 ITGA2B ITGA3 ITGA4 ITGA5 ITGA6 ITGAL ITGB1 ITGB2 ITGB5 ITGB7 ITIH1 ITIH2 ITIH3 ITIH4 JAK1 JAM3 JCHAIN KCNA3 KLKB1 KLRB1 KNG1 LAIR1 LAMP1 LAMP2 LBP LCK LCP1 LGALS1 LIME1 LNPEP LPA LRRC8D LSP1 LTF LUM LY75 LY9 LYZ M6PR MANF MAP4 MARCKS MDH2 MSN MUCL1 MYDGF MYH10 MYH9 MYO1G NCKAP1L NCOR2 NCSTN NECTIN1 NEO1 NHERF1 NIBAN1 NPTN NSF NUCLEOLIN ORAI1 ORM1 ORM2 P2RY8 P3H1 P4HB PAG1 PARK7 PCYOX1 PDCD6IP PDIA3 PDIA4 PECAM1 PIK3IP1 PKM PKP1 PLCD1 PLEC PLXNA1 PLXNC1 PON1 PPIA PPL PRDX1 PRDX4 PRDX6 PRKCA PRKCB PRKCH PRNP PROS1 PSAP PTPRA PTPRC PTPRCAP PTPRJ QSOX1 RAB14 RAB35 RAB5C RAB8B RAC1 RAC2 RAP1A RASA3 RASAL3 RASGRP2 RFTN1 RGS14 RGS19 RHOG RIPOR2 RPS3 RPSA S100A10 S100A4 S100A6 S1PR4 SAA4 SAMHD1 SCRIB SELENOP SELL SELPLG SEMA4D SEPTIN7 SERBP1 SERPINA1 SERPINA10 SERPINA3 SERPINA4 SERPINA6 SERPINC1 SERPIND1 SERPINF2 SERPING1 SFN SHBG SIRPA SIRPG SIT1 SLAMF1 SLAMF6 SLC12A6 SLC12A7 SLC25A5 SLC29A1 SLC2A1 SLC2A3 SLC38A1 SLC3A2 SLC40A1 SLC43A3 SLC44A2 SLC4A1 SLC4A2 SLC4A7 SLC52A2 SLC7A5 SLC7A6 SLC9A1 SLCO3A1 SPN SPPL2B SPTAN1 SRC STK10 STXBP3 TAOK3 TBC1D10A TES TF TFRC TGFBR2 TGM2 TGOLN2 THBS1 TLN1 TMC8 TMEM123 TMIGD2 TNC TPI1 TPT1 TRA TRPV2 TSPAN14 TUBA4A TUBB4B UBC VAV1 VCL VDAC1 VIM VIPR1 VTN WDR1 XRCC5 YWHAZ ZAP70

Column: Table_3.xlsx-S3C_-_Monocytes_and_T_cells_PM-Gene_Symbol
Caption: investigation of cell surface protein abundance ( Figure 2 , Figure S2A , and **Table S3**)  Click here for additional data file
Genes (770): A1BG A2M ABCA1 ABCB1 ABCC1 ABCC3 ABCC4 ACE ACLY ACTB ACTC1 ACTN1 ACTN4 ADAM10 ADAM15 ADAM17 ADAM8 ADAM9 ADCY7 ADGRE1 ADGRE2 ADGRL3 AFM AGRN AGT AHNAK AHSG AKR1B1 ALCAM ALDH3B1 ALDOA ALOX15 AMBP ANO6 ANPEP ANTXR2 ANXA1 ANXA2 ANXA4 ANXA5 ANXA7 AP2A1 AP2B1 AP2M1 AP2S1 APCS APLP2 APOA1 APOA2 APOA4 APOB APOBR APOC2 APOC3 APOD APOE APOF APOH APOL1 APOM APP AQP9 ARHGEF1 ARPC2 ARRB2 ASPRV1 ATP11A ATP13A3 ATP1A1 ATP1B1 ATP1B3 ATP2A2 ATP2A3 ATP2B1 ATP2B4 ATP5F1A ATP5F1B ATP5PO ATP6V1E1 ATRN AZGP1 B2M BCAM BCAP31 BMPR2 BPIFB1 BSG BST1 BST2 BTN2A1 BTN3A1 BTN3A2 BTN3A3 C16orf54 C19orf38 C1R C1RL C1S C1orf162 C3 C3AR1 C4A C4B C4BPA C4BPB C5 C5AR1 C6 C8B C9 CADM1 CALD1 CALM1 CALR CALU CAMP CAP1 CAPN1 CAPN2 CAPNS1 CAPZA1 CAPZA2 CASP1 CAT CAV1 CBR3 CCDC124 CCR5 CCR7 CCRL2 CCT3 CD101 CD14 CD151 CD163 CD1C CD1D CD2 CD200R1 CD22 CD226 CD244 CD27 CD274 CD276 CD28 CD300A CD300C CD300E CD300LF CD33 CD34 CD36 CD37 CD38 CD3D CD3E CD3G CD4 CD40 CD44 CD46 CD47 CD48 CD5 CD53 CD55 CD58 CD59 CD6 CD63 CD69 CD7 CD74 CD82 CD83 CD84 CD86 CD9 CD93 CD96 CD99 CDC42 CDC50A CDCP1 CDH2 CDV3 CEACAM4 CES1 CETP CFB CFH CFL1 CKAP4 CLDND1 CLEC12A CLEC4A CLEC4D CLEC5A CLIC1 CLIC4 CLTC CLU CMTM6 CNNM3 CNNM4 CNP COL1A1 COL1A2 COL6A1 COL6A2 COL6A3 COMT COPA CORO1A CP CPD CPM CPN2 CPNE1 CPNE3 CR1 CRLF2 CRTAP CSF1R CSF2RA CSK CTSB CTSZ CXCR1 CXCR2 CXCR4 CYBB CYTH1 DAG1 DBNL DEF6 DGKA DMD DMKN DPP4 DPYSL3 DSC2 DYNLL1 ECE1 EEF2 EFNB1 EGFR EHD4 ELANE ELMO1 EMB EMILIN2 ENG ENO1 ENO2 ENTPD1 EPB41 EPHA1 EPHA2 EPHA4 EPHB2 EPHB6 ERBIN EREG ERP29 ERP44 ESAM ESYT1 ESYT2 EVI2A EVI2B EZR F10 F11R F12 F13A1 F2 F5 F9 FABP3 FAM234A FAS FASN FBLN1 FCAR FCER1G FCGR1A FCGR2A FCGR2B FCGR3A FCMR FCN3 FETUB FFAR2 FGB FGFR1 FGG FGR FHL1 FLNA FLNB FLNC FLOT2 FLVCR1 FMNL1 FN1 FPR1 FPR2 FYB1 FYN FZD1 FZD7 G6PD GALNT1 GAPDH GGT1 GLG1 GLIPR1 GNA13 GNA15 GNAI2 GNAI3 GNB2 GNG12 GP1BA GP1BB GP5 GP6 GP9 GPA33 GPBAR1 GPI GPLD1 GPNMB GPR108 GPR171 GPR183 GPR65 GPR68 GPR84 GRB2 GSN GSTP1 GYPC H3C1 H4C1 HBA1 HBB HCAR3 HCK HDGF HDLBP HEBP1 HINT1 HLA-E HLA-F HM13 HMGB1 HNRNPM HNRNPU HP HPR HPX HRG HSD17B10 HSP90AA1 HSP90AB1 HSP90B1 HSPA5 HSPA6 HSPA8 HSPB1 HSPD1 HSPH1 ICAM1 ICAM2 ICAM3 ICOS ICOSLG IFNAR1 IFNGR1 IGF1R IGF2R IGFLR1 IGLL5 IGSF3 IGSF6 IGSF8 IL13RA1 IL16 IL17RA IL18R1 IL1RAP IL1RN IL27RA IL2RA IL2RG IL36G IL3RA IL6R IL6ST IL7R ILK INSR IQGAP1 ISG15 ITGA1 ITGA2 ITGA2B ITGA3 ITGA4 ITGA5 ITGA6 ITGAL ITGAM ITGAV ITGAX ITGB1 ITGB2 ITGB3 ITGB5 ITGB7 ITGB8 ITIH1 ITIH2 ITIH3 ITIH4 JAK1 JAM3 JCHAIN KCNA3 KIT KLKB1 KLRB1 KNG1 LAIR1 LAMP1 LAMP2 LBP LCK LCP1 LDLR LGALS1 LILRA2 LILRA6 LILRB1 LILRB2 LILRB3 LILRB4 LIMA1 LIME1 LMAN2 LNPEP LPA LRG1 LRP1 LRP6 LRP8 LRRC25 LRRC8C LRRC8D LRRFIP1 LSP1 LTB4R LTBP1 LTF LUM LY75 LY9 LYN LYPD3 LYZ M6PR MACF1 MANF MAP4 MARCKS MCEMP1 MDH1 MDH2 MET MGAT1 MICA MILR1 MME MMP14 MMP15 MMRN1 MPO MSN MUCL1 MXRA7 MYDGF MYH10 MYH9 MYO1C MYO1G MYOF NAMPT NCAM1 NCKAP1L NCOR2 NCSTN NECTIN1 NECTIN2 NEO1 NHERF1 NIBAN1 NIBAN2 NOTCH1 NOTCH2 NPC1 NPTN NRP1 NRP2 NSF NT5E NUCLEOLIN OLR1 ORAI1 ORM1 ORM2 OSCAR P2RX1 P2RX4 P2RX7 P2RY2 P2RY8 P3H1 P4HB PACC1 PAG1 PALLD PARK7 PCMT1 PCYOX1 PDCD6IP PDGFRA PDGFRB PDIA3 PDIA4 PDIA6 PDZD2 PECAM1 PHB2 PIEZO1 PIK3IP1 PILRA PKM PKP1 PLAUR PLCD1 PLEC PLEK PLP2 PLSCR1 PLXNA1 PLXNB2 PLXNC1 PLXND1 PON1 PPIA PPL PRDX1 PRDX4 PRDX6 PRKACB PRKCA PRKCB PRKCH PRNP PROS1 PSAP PTAFR PTGFRN PTGIR PTK7 PTPRA PTPRC PTPRCAP PTPRE PTPRJ PVR QSOX1 RAB11B RAB13 RAB14 RAB35 RAB5C RAB8B RAC1 RAC2 RAP1A RASA3 RASAL3 RASGRP2 RCC2 RDX RELT RFTN1 RGS14 RGS19 RHBDF2 RHOG RIPOR2 RPS3 RPSA S100A10 S100A11 S100A16 S100A4 S100A6 S1PR4 SAA4 SAMHD1 SCARF1 SCRIB SELENOP SELL SELP SELPLG SEMA4A SEMA4B SEMA4C SEMA4D SEMA6B SEPTIN7 SERBP1 SERPINA1 SERPINA10 SERPINA3 SERPINA4 SERPINA6 SERPINC1 SERPIND1 SERPINE1 SERPINF2 SERPING1 SFN SHBG SIGLEC1 SIGLEC10 SIGLEC14 SIGLEC5 SIGLEC7 SIGLEC9 SIRPA SIRPB1 SIRPB2 SIRPG SIT1 SLAMF1 SLAMF6 SLAMF7 SLC11A1 SLC12A4 SLC12A6 SLC12A7 SLC12A9 SLC17A5 SLC1A3 SLC1A5 SLC22A23 SLC22A4 SLC25A3 SLC25A5 SLC29A1 SLC2A1 SLC2A3 SLC2A9 SLC30A1 SLC38A1 SLC39A8 SLC3A2 SLC40A1 SLC43A2 SLC43A3 SLC44A1 SLC44A2 SLC4A1 SLC4A2 SLC4A7 SLC52A2 SLC5A3 SLC6A6 SLC6A8 SLC7A11 SLC7A5 SLC7A6 SLC7A7 SLC8A1 SLC9A1 SLCO3A1 SLCO4A1 SNAP23 SOD1 SORL1 SPN SPPL2A SPPL2B SPTAN1 SRC SSTR2 ST3GAL2 STAB1 STEAP3 STEAP4 STK10 STOM STXBP2 STXBP3 SUSD1 TAOK3 TBC1D10A TES TF TFRC TGFBR2 TGFBR3 TGM2 TGOLN2 THBD THBS1 TIMP3 TLN1 TLR2 TLR4 TLR5 TLR6 TMC8 TMEM123 TMEM179B TMEM63B TMIGD2 TNC TNFRSF14 TNFRSF18 TNFRSF1B TPCN1 TPI1 TPT1 TRA TREM1 TRPV2 TSPAN14 TSPAN3 TSPAN31 TTYH3 TUBA4A TUBB4B UBC VAPA VAV1 VCAN VCL VDAC1 VIM VIPR1 VLDLR VNN1 VSIR VTN VWF WDR1 XRCC5 YARS1 YWHAZ ZAP70 ZDHHC20
